Source: Rummagene, which extracts columns of genes from supplementary tables. Genes are given as human symbols even where the study used another organism, and not in the table's order.

Genes (20): ADGRG1 ANKRD18B CLEC6A CNPPD1 FLI1 GGCX GPAM GPR137 PCDHGC4 POTEM PSD3 RAB2A RPS6KA4 SORCS2 TGFBR1 TYRO3 UBE2E3 VASN ZNF554 ZNF699
Column: 41598_2024_52745_MOESM2_ESM.docx-3-Hugo_Symbol

Genes (15): CLEC6A FLI1 GGCX GPAM PSD3 RAB2A RPS6KA4 TEX10 TGFBR1 TPSD1 TYRO3 UBE2E3 ZNF43 ZNF554 ZNF699
Column: 41598_2024_52745_MOESM2_ESM.docx-4-Genes

Paper: PMC10825128
